Paper: PMC12229850
Gene lists read by software from the paper's tables and supplementary files (Rummagene). Names were converted to human gene symbols, whatever the organism studied; row order is not kept.

Column: fgene-16-1554139.nxml-TABLE_2-Target_gene
Genes (6): DPH3, CSTA, GLRX, CD58, IFIT1, CAPZA2
